Paper: PMC8272376
Gene lists read by software from the paper's tables and supplementary files (Rummagene). Names were converted to human gene symbols, whatever the organism studied; row order is not kept.

Column: 40164_2021_Article_234.nxml--m6A_Regulators
Caption: clinical applications of m6A in digestive system tumours are reviewed in this paper. Table **1**  The roles of m6A-associated proteins in digestive system tumoursFTOMETTL3ALKBH5HNRNPCHNRNPA2B1YTHDC2METTL14YTHDF1WTAPIGF2BP2IGF2BP1KIAA1429YTHDF3YTHDF2ZCCHC4
Genes (15): ALKBH5, FTO, HNRNPA2B1, HNRNPC, IGF2BP1, IGF2BP2, METTL14, METTL3, VIRMA, WTAP, YTHDC2, YTHDF1, YTHDF2, YTHDF3, ZCCHC4
